Gene lists read by software from the paper's tables and supplementary files (Rummagene). Names were converted to human gene symbols, whatever the organism studied; row order is not kept.

Genes (232): ABCB10, ACVR2B, ADAM15, AFTPH, AKAP8L, AKR1A1, AMER1, ANAPC11, ANGEL1, ANKRD12, ANXA11, AP2M1, APBA3, ARRDC3, ATP6V0E2, AURKB, B4GALT3, BCAT2, BCL2L12, BRIX1, CABP4, CAMKK2, CANX, CBX6, CCDC134, CCDC71, CCL20, CCNF, CD151, CD320, CDCA3, CDCA4, CDK2AP2, CDKN2C, CENPM, CHAC1, CHTF18, CLIC1, COL18A1, COPA, COPS6, CORO1C, CRIP2, CSF3, CSTF3, CTTN, CTU2, CWF19L2, CXCL1, CXCL2, CYFIP1, CYP4F3, CYRIB, DCTN1, DCXR, DHX57, DLG4, DNPH1, DNTTIP2, DTYMK, EGR1, EIF2D, EIF4A2, EIF5, ENDOG, ERLEC1, ETV5, ETV7, EVL, FAM149A, FANCG, FARP1, FASTKD1, FASTKD2, FGFR4, FKRP, FLNA, FLVCR1, FN3KRP, FOS, GAK, GAL, GALNT18, GALNT2, GNG4, GNL3L, GPBP1, GTPBP10, GTSE1, HIP1R, HNRNPA0, HSPA4, HSPH1, IGFBP7, IL27RA, IQGAP3, ITCH, KIAA0930, KIF18B, KIF20A, KIF22, KIFC1, KLF9, KPNA1, KRIT1, KRT17, LAPTM4B, LAS1L, LIG1, LITAF, LONP1, LPCAT1, LRP10, LRTOMT, MAP2, MAP2K4, MAP3K7, MCM2, ME3, MKLN1, MLLT10, MMS19, MOB2, MRPL12, MVB12B, MYNN, NADSYN1, NANS, NAPA, NCK1, NDUFS7, NDUFV1, NFKBIA, NFKBIZ, NR3C1, NUDCD3, P2RY2, P4HTM, PCDHGC3, PDCD10, PGAP6, PHLDA2, PIK3C3, PLXNA2, PMVK, POLD1, POLN, POLR1G, POLR2J2, PPP2R1A, PPP5C, PRKCA, PSMD13, PTRH1, PUF60, PYGB, QTRT1, RAB1A, RAD52, RASSF7, RBM6, RCCD1, RCOR2, RFFL, RHBDF2, RHOC, RHOD, RLF, RNFT2, ROGDI, RPL9, RPS15A, RPS19, RXRA, SEMA3B, SF3B5, SFXN2, SLC1A4, SLC2A3, SLC67A1, SMTN, SNIP1, SNX6, SPIN4, SPNS2, SPRYD3, SPSB3, SRC, STING1, STK17A, SYTL1, TAF7, TANK, TBC1D16, TBXAS1, TFPT, TGFBI, TIPARP, TK1, TMCO6, TMEM107, TMEM231, TMT1B, TNFAIP3, TOMM34, TROAP, TSC22D1, TSLIG3C, TSPAN4, TUBA1C, TUBA4A, TUBB2A, TXNRD2, UBAP1, UBE2S, UBXN10, UNC13A, USH1C, USPL1, XYLT2, YAE1, YDJC, YIPF3, ZC3H14, ZNF18, ZNF254, ZNF430, ZNF438, ZNF655, ZNF669, ZNFX1, ZNRD2
Column: mmc1.docx-2-Genes
Caption: Multimedia component 1

Paper: PMC9355739
